Gene lists read by software from the paper's tables and supplementary files (Rummagene). Names were converted to human gene symbols, whatever the organism studied; row order is not kept.

Genes (770): CDKN2C MAP3K14 IDH2 CDKN1B IRAK3 WNT4 CIC ERCC3 EZH2 GLI3 PIAS1 CASP12 HGF PRKDC FGF4 UBB SF3B1 HSPA6 PHF6 PPP3CC MEN1 SKP2 MCM5 PRKCB SAP130 CLCF1 STAG2 RASGRP2 LAT JAK3 SIN3A NCOR1 LEPR FGF6 FAAP24 KITLG CHAD RAC3 SOS1 POLB CCND3 H3C8 PIK3R1 VHL IBSP PRL ZBTB16 FUT8 SFRP2 HSPA2 PLCB1 LAMC3 FGF20 SMAD4 IL12A MYD88 IL20RA MAP3K1 MAP3K12 BCL2A1 HSPA1A U2AF1 MAML2 TGFB3 IL13RA2 SF3A3 CC2D1B CDKN1C PIK3R4 HSPB1 WNT3 IL5RA BAD DTX3 FLNC PRKACA STMN1 APH1B COL1A2 CDC6 CYLD NGF RAC2 FGF13 ITGA7 MED12 CREB3L1 ZC3H14 CCNA2 BCOR RAF1 GAS1 UTY RB1 AGK EPOR ITGB8 GNG4 SUV39H2 PLCB4 BMPR1B TRIM39 CSF3R CEBPE IL12B SMAD9 GRIN2B FGF3 NFKB1 COL27A1 NTHL1 PPARG LEFTY1 MRPS5 IL6 MAPK8 BRAF KDM5C NASP PLA2G4E ALK CBL TCL1B RPS27A BNIP3 CSF3 NFKBIA NSD1 GNAQ PBX3 B2M ETS2 TGFBR2 BMP4 PBRM1 SOX9 HOXA9 TSPAN7 NUMBL EIF2B4 ANGPT1 PROM1 TSC1 NUPR1 CNOT10 NGFR CD40 IFNA17 NRAS SOX17 POLR2D MRM2 DUSP6 SFRP1 EFNA3 FGF10 CALML6 RIN1 RBX1 GSK3B CREB3L3 PTCRA TMUB2 PAK5 CDK6 ZBTB32 PPP3R2 MPL TGFB2 GNG12 BAX FGF23 FGF8 PRKX HDAC4 WNT11 PAK3 PIK3CA MMP9 PRKACG MTOR INHBB AMH GZMB RPA3 LIFR LEF1 NOTCH1 KMT2D FGFR1 SHC1 MSH2 CACNB3 MLLT3 TSHR WNT16 FGF14 ZNF143 ZNF346 PLA1A HDAC10 MAPK3 GNA11 FANCE BAMBI GADD45B TCF3 IL12RB2 PLA2G10 STAT3 ARNT2 SETBP1 CDC7 MAD2L2 EPO GTF2H3 SFRP4 MAPK8IP2 GATA2 PPP3CA ERCC2 TMPRSS2 RFC4 MFNG RHOA MAP2K2 MYC IL20RB DLL1 TTC31 NFE2L2 CCNE2 DHX16 RASGRF1 DLL4 PAX3 IL15 HDAC3 CEBPA PCNA PRKCG TGFB1 EFNA5 PRPF38A HOXA11 HNF1A NTRK2 ID4 THBS1 PLAT PRKACB PLA2G2A FOXO4 LEP WNT10A PTEN FN1 CXCL8 PIK3R3 BID THBS4 ERCC6 FZD9 CNOT4 FOSL1 GNGT1 CACNB2 SHC4 WT1 CASP3 PDGFA BAP1 COL3A1 RASA4 PLA2G3 CDKN2B CREB3L4 EYA1 AXIN2 FGF5 GLI1 EGFR IL2RB TET2 CALML3 LAMC2 DDIT4 CDC25B EPHA2 IL3 RUNX1T1 HMGA2 CACNA1C CDC25A ITGA8 PTTG2 VEGFC FZD3 TRAF7 BCL2 TNFRSF10C AFDN COL4A3 MGMT SFN SMARCB1 TNFRSF10B RPS6KA6 TLX1 XRCC4 CACNA1H RASGRP1 STAT4 PLA2G4F IL1B MPO FGF18 MECOM MAPK12 IL1R2 ATM COL5A1 WNT5A GADD45G CACNA2D2 WNT10B E2F5 PTPN5 TNFAIP3 MMP7 GNAS FGF1 NOL7 GRIN2A POLD1 SOS2 SMARCA4 SMC3 STK11 PDGFB BMP2 SRSF2 PAX8 TSLP ARMH3 SPOP FLT1 RAD21 KAT2B PRDM1 PLCE1 MAPK1 CACNA2D4 FGF22 CACNG4 CHEK2 HDAC5 RELN WEE1 ITGA3 H2AX BMP5 SHC3 MLH1 EGF FEN1 COL1A1 ID1 IGF1 DKK2 WNT2 LAMB4 CTNNB1 FANCL FCF1 IKBKB ID2 PGF STAT1 PTPRR AMER1 COMP NOTCH3 POLE2 PIM1 NKD1 DNAJC14 IRAK2 AR SMC1B FST FGF17 GHR FAS HES1 LAMA5 LAMA1 CRLF2 CXXC4 FGF12 IGF1R ATR JAK2 RAD50 SP1 RET ITGA2 POLR2H PRKAA2 FGFR3 COL11A2 EP300 RUNX1 OSM H3C10 IL2RA HHIP BRIP1 SOCS2 FGF19 PBX1 LIF BCL2L1 IL23A ETV7 DKK1 ETV1 TIAM1 TP53 MTMR14 JUN CACNA1G AKT2 VPS33B SIX1 ITGB3 FANCB CD19 IFNG POLD4 MAP3K13 VEGFD CNTFR NOTCH2 SGK2 FLT3 SLC4A1AP MAP2K1 IL6R MAP2K6 MAP3K20 PTCH1 NOS3 AKT1 CDKN1A SPRY1 CDK4 CACNG1 LTBP1 ITGA6 LAMB3 NTF3 CACNA1E SMAD3 MYB HHEX AKT3 PRMT8 PIK3CD GNG7 RASGRF2 PRKAR1B COL11A1 NTRK1 JAK1 CDKN2A TNFRSF10D NR4A3 DNMT3A WNT2B DUSP4 CDC14B RFC3 HELLS EIF4EBP1 CCR7 KLF4 DLL3 CCNA1 JAG1 WIF1 COL2A1 ALKBH3 GATA3 TTK PRKCA BIRC7 NSD3 MCM7 IL19 CCNB3 ARID1B ZKSCAN5 ALKBH2 TCF7L1 CASP7 DUSP5 FGF11 E2F1 PLA2G5 BRCA1 CALML5 CAPN2 HSP90B1 ZNF384 IDH1 POLR2J RAC1 CCNE1 MAP3K5 IGFBP3 CARD11 FGFR2 TNF PPARGC1A FGF21 DDIT3 NPM2 SPRY4 FZD2 IL1A DAXX FOS BRCA2 BIRC3 WNT7B RRAS2 WNT6 COL5A2 IFNA2 INHBA ITGB7 MUTYH FGF9 PPP3R1 MDC1 RELA PPP2R2B CDK2 NF2 FOXL2 MAPT CDC14A NBN CASP9 CUL1 JAG2 APC FZD7 HDAC11 H3-5 TNC PLD1 USP39 PIK3R5 THEM4 SOST MAPK8IP1 WNT5B PLA2G4C HDAC2 MNAT1 HES5 MCM4 MAP2K4 CBLC PIK3CB EFNA2 IL1RAP KMT2C GPC4 CREB5 NODAL CDH1 PPP3CB RNF43 DKK4 FANCG PLA2G4A ENDOG IL10 ARID1A BDNF ITGB4 ABL1 GRIN1 IFNA7 IL1R1 SSX1 PRLR FZD10 MLF1 FUBP1 IL7 PIK3CG NSD2 ITGB6 MCM2 NFATC1 LIG4 HOXA10 CSF2 CCNB1 SETD2 COL4A5 WNT7A H3-3A CASP10 FANCC DUSP2 CAMK2B KRAS IL11RA CREBBP PITX2 PDGFC CACNA2D1 GADD45A FASLG UBE2T NOG MMP3 TLR4 RXRG PDGFRB HDAC1 ETV4 FGF2 COL4A4 SIRT4 CCND2 MYCN TNR CACNG6 PDGFD SMC1A EDC3 KDM6A SYK GRB2 COL4A6 MET RAD52 PIK3R2 ATRX CSF1R FGF7 IL22RA2 ERBB2 ARID2 LFNG DTX4 EFNA1 DNMT1 NFKBIZ NUBP1 SOCS3 TLR2 DUSP8 COL24A1 FLNA BMP6 MAP3K8 RPS6KA5 XPA CASP8 IL23R TPO AMMECR1L FGF16 COL6A6 IRS1 MAPK10 SPRY2 IL3RA IL11 TLK2 MDM2 GPATCH3 PML FZD8 SKP1 AXIN1 PKMYT1 PRKAR2A TNFSF10 NF1 GRIA3 BMP7 ACVR1C CHUK PRKAR2B LAMA3 RAD51 PPP2R2C ASXL1 ZIC2 ACVR2A HPGD NPM1 SHC2 SOCS1 IL22RA1 H3C2 RASAL1 CDC25C ACAD9 HRAS DDB2 CHEK1 BMP8A LEFTY2 TBL1XR1 TNN NR4A1 SPP1 DUSP10 DDX50 TNFRSF10A SMO CD14 DTX1 GATA1 PLCG2 FANCA IKBKG BAIAP3 PLAU LRP2 RBM45 PPP2CB PTPN11 MSH6 IL13 VEGFA HDAC6 FBXW7 ITGA9 SMAD2 ACVR1B PCK1 CACNA1D CDKN2D IL7R CCNO PDGFRA PPP2R1A PAX5 CCND1 KIT CACNB4 GDF6 IL24 FGFR4 TFDP1 MAPK9 CACNA2D3 FANCF COG7 HMGA1
Column: 41467_2019_9068_MOESM4_ESM.csv--Gene_Name
Caption: correlations between gene expression levels and PFS, patients were classified into low and high FGFR**1**  Supplementary Data 1

Paper: PMC6435685
